Source: Rummagene, which extracts columns of genes from supplementary tables. Genes are given as human symbols even where the study used another organism, and not in the table's order.

Genes (31): CS, STEAP3, ZEB1, SLC7A11, ACSL3, FDFT1, HMGCR, PHKG2, HSBP1, LPCAT3, HEBP1, FTH1, ACO1, FADS2, SQLE, KEAP1, NCOA4, CISD1, ACSF2, TFRC, NFS1, IREB2, PEBP1, NQO1, ACACA, GPX4, LOX, FANCD2, HMOX1, CRYAB, ACSL4
Column: medi-101-e29068-s006.docx-0-Supplementary_Table_1_A_total_of_91_ferroptosis-associated_genes
Caption: Supplemental Digital Content

Genes (30): CYBB, OTUB1, BAP1, ACSL5, TP53, ACSL6, FTMT, GSS, ALOX15, FTL, TP63, SOCS1, CBS, CP, PGD, GCLC, CARS1, NOX1, G6PD, ATG7, ATG5, MAP1LC3B, MAP1LC3A, ABCC1, GCLM, CDKN1A, ACSL1, SLC1A5, GOT1, SAT1
Column: medi-101-e29068-s006.docx-0-Supplementary_Table_1_A_total_of_91_ferroptosis-associated_genes_1
Caption: Supplemental Digital Content

Genes (30): CHAC1, AKR1C1, RPL8, VDAC3, S100A4, EMC2, PCBP1, MT1G, AKR1C3, SLC11A2, SLC39A8, ATP5MC3, PCBP2, SLC39A14, HSPB1, SAT2, TF, VDAC2, ALOX5, ALOX12, MAP1LC3C, AKR1C2, PTGS2, GLS2, SLC40A1, AIFM2, CD44, PRNP, DPP4, SLC3A2
Column: medi-101-e29068-s006.docx-0-Supplementary_Table_1_A_total_of_91_ferroptosis-associated_genes_2
Caption: Supplemental Digital Content

Paper: PMC9276120
